Paper: PMC10273737
Gene lists read by software from the paper's tables and supplementary files (Rummagene). Names were converted to human gene symbols, whatever the organism studied; row order is not kept.

Column: 13148_2023_1517_MOESM1_ESM.docx-0-Gene; 13148_2023_1517_MOESM1_ESM.docx-1-Methylation_markers
Caption: extra physician or GP visit for many women worldwide. For this purpose, we selected **1**  Additional file 1: Table S1 Selected host DNA methylation markers. Figure S1 Methylation levels of the 15 selected markers. Figure S2 ROC curve of the 15 individual methylation markers. Table S2 AUC of the ROC analyses of the 15 individual methylation markers for the detection of CIN3+ and CIN2+. Figure S3 Decision tree model of the best panel of methylation markers to detect CIN3+. Table S3 List with models that fulfilled the set criteria (sensitivity > 80% and specificity > 65% and Matthew's correlation coefficient (MCC) > 0.5 on the test set) and the robustness score for the classifiers and the predictors
Genes (13): ASCL1, EPB41L3, GHSR, JAM3, LHX8, PAX1, POU4F3, SOX1, SST, ST6GALNAC5, ZIC1, ZNF582, ZSCAN1
